Paper: PMC12898803
Gene lists read by software from the paper's tables and supplementary files (Rummagene). Names were converted to human gene symbols, whatever the organism studied; row order is not kept.

Column: molecules-31-00512.nxml-Table_2-Gene_Symbol
Genes (13): BAX, BCL2, CASP3, CASP7, CASP8, CASP9, FADD, FAS, GAPDH, MLKL, RIPK1, RIPK3, TBP
